Paper: PMC6219000
Gene lists read by software from the paper's tables and supplementary files (Rummagene). Names were converted to human gene symbols, whatever the organism studied; row order is not kept.

Column: 12935_2018_Article_669.nxml--Top_5_upregulated
Caption: growth factor (EGF) was located in the core of our PPI network (Fig. 4). COL**1**  Top 5 upregulated and downregulated genes of the identified differentially expressed genesGene symbolSERPINI2CTRLSYCNSPXPNLIPRP1
Genes (5): COL11A1 KRT19 COL10A1 CEACAM5 S100P

Column: 12935_2018_Article_669.nxml--Unnamed_3
Genes (5): SYCN SPX SERPINI2 CTRL PNLIPRP1
